Paper: PMC3901407 (part 4 of 5)
Gene lists read by software from the paper's tables and supplementary files (Rummagene). Names were converted to human gene symbols, whatever the organism studied; row order is not kept.

Column: NIHMS539026-supplement-7.xlsx-Enriched_combined_4-Unnamed_2
Caption: (heavy/light) quantified for all proteins. Quantified ratios from these SILAC-ABPP experiments are reported in **Supplementary Table 6**
Genes (681): PGAM4, NUCLEOLIN, IPO7, ISOC1, ARF1, PRDX2, SERBP1, HMGB2, TUBB6, FPGS, DDX21, SYNCRIP, VARS1, RPS23, NIPSNAP3A, ASNS, LONP1, TUFM, C1QBP, LDHA, PTGES3, STK4, PRKAA2, H2BC12, RPL18, OLA1, TARS1, GART, CTNNB1, ILF2, RPSA, MAP3K20, CS, EEF1A1, SUCLG1, SRSF10, RANGAP1, PABPC1, CACYBP, RAN, PDIA6, MCCC1, SAMHD1, CPNE3, H2AC13, PHB1, MCM7, BCS1L, GLO1, HSPH1, IPO9, ATG7, CAND1, GBF1, XRCC5, PRKCSH, GOT2, GLUD1, TKT, NPEPPS, ELAC2, PSMD6, PTCD3, CMPK1, SRSF3, PSMA1, RPS13, RPL9, FARSB, AIMP1, H2BC9, OSGEP, RDX, MYBBP1A, PREP, TUBA3D, IARS1, RPL13, EIF5A, RPL10A, EEF1A2, DLD, ATP5F1B, MCM6, RPS11, PSMA4, USP9X, RCC2, MAP2K6, PSME4, PRMT1, PRPF8, HNRNPR, DKC1, UBA5, PEBP1, RPL27A, XRCC6, HNRNPL, RPS6KB1, RPS4X, HNRNPC, RARS1, MAPK14, MCM3, ACTR2, GALM, HSP90B1, BRAF, H2BC5, SF3B1, RAF1, DNAJC7, CUL4B, RANBP1, PRDX4, YWHAB, RPL10, IGF2BP3, MAP3K2, PPIA, COPB1, PFKL, H2BC26, ACTA1, EEF1D, EIF3E, EIF4A2, PKN2, PFAS, DDX5, STRADA, EZR, GSPT2, EIF3G, DUS1L, ZC3H15, NOP58, FASN, H2BC21, G3BP1, PRDX1, PRPS2, BCLAF1, GSS, NUDT8, HDAC2, PRKAA1, TRAP1, P4HB, CLPB, RPS18, RPL3, PSMC1, RPLP0, RPS6KA3, H2AC8, TK1, YWHAH, ACTB, HMGB1, MAPK8, PSMD1, PFN1, PFKM, RPS17, PTBP1, RFC2, NSUN2, HNRNPU, ME2, FKBP4, SSBP1, MAP2K2, COPA, PCBP2, RPL8, ACTR1A, RCN2, STK10, CCT8, HNRNPA3, SSB, SLC25A6, UCHL1, LUC7L2, GANAB, HSPA8, PPP2R1A, ELAVL1, H2AZ2, SFPQ, ATXN10, IDI1, RPS9, HNRNPH2, RPS6KB2, U2SURP, CDK5, H2AC1, HSPE1, ATP2A2, KPNA4, PHGDH, CHUK, SERPINH1, NAMPT, BCCIP, SACM1L, PPP2R2D, UBA6, FER, CCT7, RPL7A, TLK2, IRAK1, PCCA, PRDX3, JAK1, RBM14, WARS1, AK2, UQCRC2, CELF1, PSMC2, PRMT5, GDI2, IMPDH2, PPP1CA, HSPA1B, PITRM1, IRAK4, TUBB, EIF3CL, MAPK10, HNRNPCL1, PRPSAP2, DERA, NCBP1, CCT4, CCAR2, HADHA, HSPA1L, EIF4B, ANP32B, DCTPP1, IRS4, NASP, PPM1G, PPIF, H2AC25, RPS7, PYGL, NAP1L4, U2AF2, OGFOD1, PTK2, IGF2BP1, NME1, PSME3, G6PD, DDX18, MYH9, PDIA4, HSP90AB1, RPS2, B3GLCT, NACA, HNRNPA2B1, SART3, RPS6KA1, CHORDC1, TUBA8, CCT5, DDX17, PRPF19, PPIB, ACBD3, RPL7, ACLY, TUBB4B, HSPA6, RPL26, ADK, RPL23, LDHB, PSMA6, CLTC, FLNB, RBMX, TPI1, SHMT2, TUBB3, CARS1, GSTP1, HDAC1, H2AC18, PLK1, ALDH5A1, MASTL, MAPK3, RNH1, TPP2, SMAD5, XRCC3, AK1, PARP1, ALDH2, NUDT1, ALYREF, PSMD2, CAD, LY6G5B, MTREX, SCFD1, DDB1, PA2G4, GATB, SRRM1, NPM1, HNRNPF, PIP4K2A, HNRNPM, EEF1G, RPL30, ACTR3, PSMC6, NUDT2, MAPK9, SRRM2, ALDH16A1, CAP1, TOR1A, EIF4A3, PPP1CB, CBS, EIF3B, RUVBL2, H1-2, SF3A1, ALDH1A2, FDPS, CFL1, FBL, H2BC11, RPL5, STIP1, TTLL12, GLS, ACTN4, CLINT1, IPO4, HYOU1, CBX3, ATP1A1, RBBP7, NIPSNAP1, NCAPD2, NUDC, H3C14, RPL18A, RPL19, SDHA, ILK, RRM1, H2AC6, IARS2, CAMK2D, FUS, HNRNPK, DEK, NAA15, MAP2K3, MTHFD1, PABPC4, PC, SRSF11, BSG, ATP6V1G2, ACTC1, HDDC3, FHL1, GDI1, CCT3, ITPK1, ATP5F1A, HDGF, RPS8, H2AX, PSMD7, ADSS2, GSTCD, CSE1L, APRT, PDIA3, SEH1L, H2BC18, KARS1, YARS1, PPA1, CTBP1, EDARADD, OXSR1, TAMM41, SRSF7, FLNA, ILF3, SPTBN1, CBX1, H2BC14, COPB2, NARS1, NANS, TUBA1A, NONO, STK3, GSPT1, EPRS1, NUP155, CALR, AARS1, RPL28, EFTUD2, PMVK, UPF1, PSMB2, MMS19, RANBP2, GAPDH, YWHAQ, GLA, SF3B3, MYH10, KHSRP, VCP, OAT, KIF5B, RFK, NEK9, ST13, PPP1CC, RPS5, RPL10L, GSR, ACTN1, EIF3F, RSL1D1, DHX9, RO60, SNRPD2, GNL3, CRAT, HNRNPA1, PPAT, PARK7, TNPO1, YWHAG, KPNB1, SETDB1, PGRMC1, GMPS, TUBB2A, KPNA2, PCNA, PAN3, LMNB1, H2BC12L, ARF3, CCT6A, SMDT1, ACO2, CSK, NAP1L1, PRPS1L1, SLC25A4, PGK1, EIF3L, ARAF, PRPF6, PGAM1, RPS3A, YWHAZ, TCP1, ADSL, TXN, RPL4, UBA1, ALDH1B1, PLS3, TRIM28, DNM1L, STK25, EIF2S2, STK39, DNAJA1, CDK7, EIF2AK2, RPS27A, COPS2, CAPZB, NEK7, ABCF1, USP7, RPLP2, RBM39, H2BC15, PTER, PSMD3, H1-3, ABCE1, LRPPRC, HSPA5, ACACA, STK24, RPS10, MTHFD1L, H2BC13, H4C3, XPO1, SLK, SNRPD1, TOR1B, RPL6, DHX15, CANX, H2AC20, THRAP3, POLD1, TSNAX, TLK1, PSMC4, ALDOA, H2AZ1, RPN1, TCOF1, SLC25A5, H2BC17, TRMT11, DDX39A, IMPDH1, PYGB, ANXA2, TTL, DCP2, NADK2, MCM5, MAPK1, TLN1, MATR3, VIM, PIK3C3, HSPA4L, MTA2, SET, SNRNP200, NOP56, COPG1, PSAT1, TUBB2B, PI4KB, RUVBL1, TNPO3, VCL, ULK3, PRDX6, PHF6, PKM, HSPA4, EIF4G1, ALDH18A1, PRPS1, FSCN1, STK38L, ATIC, HNRNPA0, SF3B2, CA2, RFC4, ARHGDIA, RPL15, PIP4K2C, ASS1, TPR, RPL14, H2BC3, HNRNPH1, CSNK2A1, NOLC1, TIA1, EIF3I, PAK2, TUBA1B, IPO5, PDCD6IP, ECHS1, GET3, IDH3A, TOR3A, H2AC7, CARS2, HNRNPDL, HSPD1, HNRNPAB, SRRT, NIPSNAP2, CTPS1, AHCY, EEF2, PUS1, ACOX1, PRKDC, H2AC12, RPS3, MSN, MAP2K1, EEF2K, STK38, CASP6, PSMC5, ARCN1, CHEK1, EIF5, LARS1, DDX3Y, ACAT1, RHOA, MAP2K4, IKBKB, CAMK2G, RPS15, RAB1B, DDX1, EIF3D, MACROH2A1, PAICS, SYK, HDDC2, MAT2A, TARDBP, ENO1, HNRNPD, CKB, CDK2, PFKP, THTPA, H1-4, ACAT2, PSIP1, EIF3H, HSP90AA1, H2AJ, PSMC3, LYN, LTA4H, ACSL3, TUBA1C, CCT2, RBBP4, EIF3C, H3-3B, EIF4A1, POLR2B, HSPA9, ANXA6, VDAC1, PGD, MDH2, ESD, MAP4K5, ANXA5, PSMD11, HNRNPUL1, PAPSS1, MCM4, RACK1, PDXK, HPRT1, GPI, NUP93, HADH, ANP32A

Column: NIHMS539026-supplement-7.xlsx-Unenriched_1-Unnamed_2
Caption: (heavy/light) quantified for all proteins. Quantified ratios from these SILAC-ABPP experiments are reported in **Supplementary Table 6**
Genes (574): CTPS1, H1-4, PSMC4, PRMT1, NAP1L1, RPS27A, CS, PSMA7, TACO1, GSTP1, FASN, U2AF2, RANBP1, PRPF19, ARHGDIA, MATR3, RAB1B, EEF1G, IPO4, MRPS22, PFKL, ACLY, HSPA1B, HSPA4, YWHAG, TUBB2B, YARS1, PRDX6, STIP1, RPL38, PITRM1, MCM6, MAT2B, ATP6V1G2, HSPA5, STMN1, LONP1, DHX9, SNRPA1, MAP3K20, RPL26L1, PSMD10, H2AC7, UBE2I, ISOC2, ATP5F1A, KIF11, DNAJA1, FSCN1, SCP2, PSMC6, ASNS, ACAT2, SRRM2, RPA1, FEN1, EIF3E, LDHA, KHSRP, PAFAH1B1, PPP1R14B, SF3B2, RTCB, CORO1C, H2BC21, PSAT1, CCT8, LGALS3BP, CPNE3, VCL, BSCL2, AARS1, CCT4, IDH2, RCN1, YWHAZ, CSNK2A1, TPT1, UCHL1, NPM1, CACYBP, HMGB1, AHCY, ALDOA, PABPC4, GNB2, PRDX3, H2AC13, IMPDH2, PDHA1, MCM7, COPS3, SRSF11, EIF3F, TMSB4X, COX6B1, PTBP1, CANX, C1QBP, USP9X, HNRNPD, SF3A3, ANXA6, PPM1F, RPS17, TIMM44, UBA1, TTLL12, GANAB, SRM, UBE2L3, PDIA4, ADSL, RACK1, GLA, RPS10, PSMA4, ACTB, SRSF7, H3C14, GSTO1, H2BC12, H2AC1, PSMC3, CBS, PSMA3, ACTR1A, PSMC2, ESD, UBE2O, H2BC12L, PRDX4, CCT3, LAP3, HSD17B4, RPS4X, HNRNPU, EIF3B, EIF3A, NARS1, HNRNPL, FUS, ATP6V1B2, TLN1, PHB1, OLA1, CORO1B, PRMT5, XPO1, PEBP1, LDHB, H2AC8, MAT2A, SNRPD1, ACOT7, ACTN1, RPL8, WARS1, TXNRD1, TPM1, ILF2, CKMT1A, YWHAH, LRPPRC, MCM4, SKIC8, HDAC2, EIF4A2, YBX3, DCXR, SKP1, RPS2, PSMA8, PARK7, EIF3G, ILF3, HSP90B1, CAND1, NASP, GATD3, YWHAB, SUPT6H, CBR1, ACTL6A, BSG, PRDX5, VARS1, CAPZB, PDCD6IP, EIF2S3, CAP1, KPNB1, CCT7, DCTN1, HSPA8, HYOU1, CSE1L, H2BC18, RPL27, PRPF8, ATP6V1E1, ANP32B, DPY30, PSMA5, ARF3, PAFAH1B2, KARS1, EIF3D, EIF4H, RCC2, HPRT1, ACTA1, PARP1, TST, GPI, PSMD3, SRSF1, ECHS1, CAD, ETF1, LARS1, HNRNPC, RPS18, SERPINH1, RNPEP, RPL7A, LMNB1, SET, PDCD5, TUBB6, PTGES3, GLO1, CTNNB1, NDRG1, SNRNP200, ACAT1, LRRC47, RPS13, H2AX, GLRX3, NONO, TSN, ATP1B3, PSME1, RARS1, LTA4H, PSMD2, PSMA1, SLC25A5, RAN, HK1, GSPT1, RRM1, RPLP0, P4HB, BOLA2, PAICS, ACTA2, TBCA, LUC7L, IPO5, RPS9, DDX3Y, RPS11, VCP, RPSA, PRPS1, USP5, SFPQ, IPO7, H2BC9, CNPY2, PPIA, ELAVL1, HSD17B10, RPL10A, PDHB, BAG6, EFTUD2, P4HA1, TIMM50, SEC24C, ARF5, H2AZ1, PIN1, H2AC25, PPP1CC, LRRC59, ACTG2, H2AJ, FKBP4, FLNB, EEF1A2, PPA1, HSPE1, CALM3, PPP1CA, RBBP7, MTAP, PDIA3, IARS1, PPIB, H2AZ2, PSMA2, GEMIN5, DNM1L, CMPK1, H2BC11, TUBA1B, PGRMC1, HNRNPA0, SPTBN1, RPS6, EIF4G1, FH, ST13, RPS3, RANGAP1, CCT2, HSPA6, DBI, NPEPPS, PGK2, RPS20, GLUD1, RSL1D1, PRDX1, HNRNPA2B1, CKB, RPS7, SNRNP40, RPL26, YWHAQ, ACTR1B, UBA6, SSB, PSMD6, NME1, TUBA8, MCM3, HNRNPA1, EIF3C, EIF3L, RPA3, TRAP1, ATP5F1B, FKBP3, HNRNPF, MYH9, XRCC5, YBX1, DNAJC7, GRSF1, MYH10, HNRNPM, PDIA6, SERBP1, H1-3, SPTAN1, DDX1, EZR, NAMPT, GDI1, DDX21, COPB2, WDR1, GOT2, HARS1, TUFM, TCP1, RBBP4, BCCIP, DFFA, PSMD11, MAP2K2, SHMT2, PGD, CALU, RPL23, HNRNPR, RPL10, ENO1, RPL22L1, BAG2, MSN, PSME3, EIF3I, TPM4, TUBB4B, H2BC14, PPP2CB, CLTC, NDUFAB1, KPNA2, H2BC15, LSM4, ETFB, PRPSAP2, PABPC1, PLS3, GAPDH, AKR1B1, ENO3, H2AC6, COPB1, SF3B1, PSMB6, NAXE, HSPH1, ANP32A, ERP44, KHDRBS1, MYBBP1A, NAP1L4, GART, HNRNPH1, AHSA1, MCM5, TUBB2A, TARS1, ATP6V1A, H1-2, DDB1, CALR, RPS15, CPSF6, SOD1, HSPA9, IPO9, EEF2, TRIM28, PFN1, RPL3, ARF1, SNRPD2, RPL35, RPN1, USO1, PPP2CA, COPS8, COPS2, EIF5A, CPOX, ATIC, FLNA, EIF4A3, TUBB3, PPP1CB, RPS8, ATP1A1, DAZAP1, MAPK1, ENAH, APEX1, AK2, PHGDH, H2AC12, ELAC2, SF3A1, NCAPD2, TPI1, HNRNPK, MAP4, HADHB, EPRS1, PSMB1, GMPS, DUT, PDLIM1, CCT6A, PGK1, HSPA1L, SAR1A, PKM, H2AC18, CFL1, AP2B1, RPL6, PSMB5, ACTN4, COPG1, TUBB, RPL9, XRCC6, PSMD1, NUDC, PRDX2, RNH1, RPS12, PA2G4, RPS3A, RPL4, ALYREF, PCNA, TPM3, VIM, PRKCSH, TUBA1A, LMNB2, RPL7, ACTR2, H4C3, ACO2, DDX39A, RPL5, HSP90AB1, MDH2, H2BC3, RPL14, COPA, CHORDC1, EHD1, APRT, MTHFD1, RPS5, CTBP1, XPO5, OAT, MDH1, H2BC17, GOT1, ATP5PB, RPL27A, ABCE1, ANXA5, TKT, TXN, PPA2, MCM2, PSMC1, RUVBL1, ANXA2, VPS35, DYNC1H1, AIMP1, G6PD, TUBA1C, TALDO1, SEC23A, EEF1A1, MAPRE1, PSME2, POLR2B, SYNCRIP, HSP90AA1, CBX3, H2AC20, AP1B1, DDX17, RPS19, SDHA, PSMD13, PYGL, CA2, RANBP2, GCN1, EEF1B2, HNRNPDL, IQGAP1, H3-3B, NACA, HNRNPA3, NUCLEOLIN, MACROH2A1, ARPC2, DHX15, ACTC1, HUWE1, RBM3, HNRNPAB, PFAS, GSTM3, H2BC5, ALDH18A1

Column: NIHMS539026-supplement-7.xlsx-Enriched_run1-symbol
Caption: (heavy/light) quantified for all proteins. Quantified ratios from these SILAC-ABPP experiments are reported in **Supplementary Table 6**
Genes (392): TUBB6, CDK5, BSG, TUFM, CBX3, PSMC3, KRT14, ALDH1B1, PCBP2, RRM1, RPSA, YWHAH, STK25, HNRNPD, TTL, CAD, PRKDC, HSPA9, H2BC17, NUDT2, PPM1G, EZR, RPS3, MAP2K6, ATXN10, RPLP2, MCM7, HSPA6, RPS6KA1, ILF3, PABPC1, PSMC2, ACTN1, HSPA5, HNRNPA2B1, GSTP1, H2BC12, KPNA4, THTPA, KRT1, RUVBL2, PTCD3, HSPH1, SLC25A5, CANX, BCS1L, FASN, TTLL12, H2BC5, RPL24, TPI1, CAP1, RPL13, HNRNPK, MCM3, CLPB, HNRNPM, CDK2, ASNS, BZW1, NAP1L4, VCP, UCHL1, DDX17, KRT6C, MCM5, RPN2, PRDX4, APRT, HMGB1, HNRNPF, H2BC21, PFN1, HSPA1L, HNRNPU, EEF1A1, HNRNPH2, IGF2BP1, H2AJ, KIF5B, CCT6A, LDHB, H2BC26, EIF3L, NAA16, PRDX2, PRPS2, HSP90B1, OLA1, RPL30, UBA6, ALYREF, RO60, KHSRP, SNX2, CCT2, RPS6KA3, RFK, RPS27A, HNRNPA1, EBF1, LDHA, HNRNPA0, TARDBP, PDCD6IP, H2BC14, EIF3A, CKB, PC, CBX1, STK10, HNRNPR, PPP1CA, ACLY, HNRNPC, H2BC13, CRAT, COPA, PSMC4, LRPPRC, RPS17, PTGES3, GLA, PDIA6, PHGDH, EEF1A2, PRKAA1, H2AC7, PPP1CB, FNTA, ATP6V1G2, MAP4K5, SET, ANXA5, LONP1, HMGB2, SLC25A6, EIF2AK2, H2BC3, MAP3K2, SHMT2, PRPS1, CNOT1, KRT6B, EIF4A1, NUDC, YWHAG, PRDX1, ATP5F1B, PDIA3, MAPK1, IPO9, MAPK3, STK4, RPL23, TUBA1B, CAMK2G, H2BC9, TPM4, AARS1, PSMA4, NADK2, ILK, DSP, HADHA, DDX3Y, GNL3, PRPF8, P4HB, PDIA4, ACTA2, MTHFD1L, H2BC12L, PSMD3, GALM, EEF1G, NAP1L1, AHCY, GLUD1, ENO1, AK2, RDX, RUVBL1, MATR3, MAP3K4, H2AC20, HSPA4, MYH9, YWHAQ, ECHS1, PSMC6, ALDOA, MAP2K2, EBF3, TUBA8, KPNB1, SERPINH1, VCL, XRCC5, ITPK1, RAF1, NUCLEOLIN, UBA1, NME1, TUBB3, DDB1, HNRNPH1, CLTC, KRT16, PRMT1, H2BC11, HYOU1, ATG7, LARS1, PGD, SND1, DERA, ILF2, TOR1A, CCT3, IARS1, FKBP4, HSPA1B, CCT8, MAP2K1, POTEE, MYH10, TUBB, C1QBP, COPB2, ATP5F1A, MCCC1, PPA1, PFKP, RAB1B, PSME3, EEF1D, RBMX, RPS4X, HSPD1, HPRT1, YWHAZ, IRAK4, KRT17, ABCC4, PPIA, DHX9, RPL7A, STIP1, NAA15, STK3, H2BC18, KRT10, RBM14, PLK1, EIF3F, ANP32B, COPG1, EPRS1, ACTB, LYN, KRT9, RBM39, HNRNPH3, TSNAX, DDX6, TARS1, TUBA1C, TUBA3D, PRDX3, RPS5, H2AC18, PUS1, KRT6A, NAMPT, TLN1, OAT, KRT8, XRCC3, MAPK14, PAPSS1, HSP90AA1, TKT, H2AC8, NONO, H2AC25, SYNCRIP, TRAP1, BRAF, ACACA, PGK1, FARSB, ACTR2, MAP2K3, PPP1CC, H4C3, HSPA8, NPEPPS, NUDT1, MAP3K20, RPL6, ACTR1A, TUBB4B, MAPK9, IGF2BP3, KRT2, RCN2, PYGB, PIP4K2A, XRCC6, PARP1, PPP2R1A, AK1, PGAM1, PCBP1, ME2, GDI2, TCP1, CCT7, SLK, IMPDH2, CAPZB, ATIC, KRT5, UBA52, HSP90AB1, ACO2, PMVK, USP7, XPO1, RPS6KB1, PFKL, FLNB, SNRNP200, MAP2K4, ACTA1, RAB10, NPM1, ADSS2, CCT5, CHEK2, MCM6, DDX5, FLNA, NEK7, TNPO3, PSMD2, H2AC12, CASP6, MTHFD1, PCCA, VIM, CMPK1, H2AC6, ACTR3, RBBP4, RFC2, PCNA, ANXA6, TUBA1A, CSK, ALDH16A1, PLS3, DDX1, SNRPD1, ALDH18A1, DHX15, OXSR1, CALR, H2BC15, MDH2, ELAC2, GAPDH, RFC4, YWHAB, ACTN4, DDX39A, PSMC1, EEF2, H2AC13, ULK3, HSPA4L, PTBP1, PREP, RAB1A, PKM, GART, CCT4, PAICS, RBBP7, STK24, RARS1

Column: NIHMS539026-supplement-7.xlsx-Enriched_run2-symbol
Caption: (heavy/light) quantified for all proteins. Quantified ratios from these SILAC-ABPP experiments are reported in **Supplementary Table 6**
Genes (807): UBA1, MAPK3, OAT, WNK1, PPP1CC, STRADA, MAP3K2, DEK, RBM25, GAPDH, GAPDHS, PSMD1, EIF5, HDAC1, EIF4A2, SAE1, PPRC1, ELAVL1, PARK7, CTBP1, ALDH1A2, PSMB1, PFKM, H2AC7, MCM4, PSMD13, CCT5, STK24, DSP, TXNDC2, PLK1, MSN, DLD, IDH1, PDIA6, DDX42, RPLP0, DKC1, PUS1, PABPC4, MYH9, PHAX, OLA1, HDAC6, PRPS1, THRAP3, HNRNPC, TUBA8, SF3B2, GOT1, NUDT8, SNRNP200, CDKL1, PSMD2, CAPZA1, NADK2, TRIP11, PRMT5, DERA, TLK2, EIF3G, HSPE1, VARS1, HDAC2, UBA5, STK10, LAP3, TOR1A, UCHL1, NUP93, RFC2, CDK7, GMPS, RPL8, PSMA3, SNRPB, PTBP1, CBX3, HNRNPCL1, HNRNPM, EIF5A, CUL4B, HNRNPA1, PRPF19, KPNA2, PTGES3, PPP1CB, UBA6, MAP2K4, ALDH5A1, ELAVL4, STK38, GFPT2, BCAP31, TPR, TBCD, RFK, H2BC18, HINT1, TUBA1B, EIF2S2, H2BC11, PRKAA1, PDIA3, EEF1A1, EEF1D, NACA, ANXA5, H2AZ2, RANBP1, HDGF, PSMB5, NME1, MTHFD1L, HNRNPA2B1, RAF1, DNAJC7, IDH2, COPB1, BRAF, RPL28, DDX5, YWHAH, EEF2, ACTN4, CCT2, IMPDH2, YBX3, CCT4, RPS23, PSAT1, MCM3AP, HSPH1, ADK, PFKP, SRSF11, EEF1G, HNRNPD, TUBB3, KPNB1, TOR3A, POLR2B, STK11, VPS29, EIF4B, IARS2, KRT13, PNN, DUS1L, RAN, FUS, NAP1L4, ALDH16A1, TTN, RPS13, ARF3, BCCIP, TUBB6, IGF2BP1, CCAR2, EIF3CL, PSMB2, ETFB, PPIA, DYNC1H1, EEF2K, KRT5, GATB, MAP3K4, TKT, H2BC9, GLUD1, DNAH11, SSB, SRRM2, CAMK2G, CAPZB, ACTB, BCS1L, STK25, TTL, EFTUD2, HNRNPH1, PAICS, KARS1, STIP1, CS, RPL10, KRT3, MOGS, PMVK, AQR, GTPBP4, LTA4H, PPP1CA, TRMT10C, TAOK3, KRT75, EIF3B, TUBA1A, H1-3, CDK5, MYO6, TCP1, FER, KHSRP, RPS6KB1, PGAM4, CAD, KRT9, ASNS, WAPL, PRPSAP1, TRIM28, SMU1, EGFR, PES1, TNKS2, EIF4H, CA2, SMAD5, HLCS, SYK, IGF2BP3, CTPS1, PFKL, PTCD3, RPL18, H2AZ1, MAPK10, IRS4, EIF3H, RPS3, SHMT2, NCBP1, CHUK, DNAJA2, RPS9, TOMM34, RBM3, SLC25A5, KIF1B, DDX21, PPP2CA, B3GLCT, DDX54, P4HB, HNRNPUL1, SMC4, PSME3, TRAP1, SETDB1, CEP250, PLS3, ATG7, ENO1, DDX17, SBDS, PSMD4, CLTC, CTNNB1, TRRAP, CASP6, NOP58, H2BC15, SRSF10, CSDE1, NUDT2, ACAA2, ALDOA, RPL5, SRSF7, TARDBP, EZR, SETX, PHB1, TNPO1, HSPA1L, PHGDH, ASS1, NAT10, ABL2, ARID1A, SLC25A6, PC, PRKDC, ACTR3B, UPF1, NOLC1, TUBA1C, DHX9, SNRNP40, CAND1, PPAT, KRT2, ABCF1, ATP5F1A, RPL14, CTSB, PABPC1, SMG1, WDR12, NPEPPS, GLO1, PPP2R1A, OXSR1, ADAR, YARS1, PDIA4, ARHGDIA, H2AC13, SACM1L, SDHA, ARF1, YWHAZ, HNRNPF, IDI1, TXN, CALU, KRT76, HDHD5, CELF1, DDB1, MDH1, FARSB, MAPK9, ACO2, RBBP7, CCT3, MAP3K20, FASN, U2AF2, PSMC6, TUBB2A, AMPD2, DNAJA1, GLRX3, ESD, PPA1, CSNK2A1, KRT84, GALM, BRIX1, MYH10, PGRMC1, PI4KB, RBMX, PIP4K2A, TLK1, H2BC12, LDHB, HNRNPA0, CLPB, H2BC21, ACTR1A, ATP6V1G2, KRT1, FLNA, KRT6A, DDX1, HRNR, PGK1, DNM1L, TPI1, ARCN1, MSH2, CRAT, IDH3A, NOP56, PRPF8, KRT79, EBNA1BP2, SRSF3, PSMD6, SART3, EEF1A2, IPO5, SLC25A4, TK1, ATP1A1, ADSL, UGGT1, HSPA8, VCP, H4C3, PASK, HSPA2, ZC3H15, GGA1, COL27A1, HECTD1, PYGL, RPS3A, GSPT1, SF3B3, NONO, PSMA6, FHL1, H1-2, KRT6B, YBX1, H2AC18, ECHS1, TUBB2B, CSE1L, ALDH2, HDDC3, TMPRSS4, PPP2CB, VWA7, DSG1, ALDH18A1, MAP2K1, RPS10, RPS6KA3, ACTR2, WARS1, ABCE1, GANAB, KIF5B, RPL23, HSP90AA1, MAP2K2, THTPA, MCCC1, CCT7, HSD17B4, TARS1, PARP1, LRRC4, ELAC2, XRCC5, HNRNPDL, MAPK14, FSCN1, GFER, UBE2I, H2BC17, ZKSCAN2, MAPK1, RSL1D1, VDAC1, AARS1, ANXA2, NUDC, LUC7L2, PIP4K2C, CKB, CNGB3, H2BC5, RPS6KA1, TMX1, NUCLEOLIN, SEH1L, DDX39A, PSMB7, ULK3, NUDT1, CMPK1, NAA15, ATIC, HNRNPL, SUCLG1, RPS17, LDHA, SNX2, TXNRD1, PSMD7, HMGB2, HSPD1, MCM6, ALB, ADCY3, CLGN, BLVRA, RPL3, ANXA6, RPS24, ERO1B, NEK9, ARAF, RPL9, STK4, PAN3, PSIP1, EP400, AK2, HDDC2, RPS8, TNPO3, GSK3A, TCOF1, H2BC13, CTTN, UBE2K, USP7, RACK1, RFC4, TUBA4A, TUBB4B, ARF5, ADGRV1, ERO1A, COPA, SND1, TRIO, APBA1, CFAP65, STMN1, YWHAQ, RPS18, KRT10, PRPSAP2, EIF3E, EPRS1, CDYL2, SF3A1, RPS4X, ILF3, EIF5B, SNRPD2, NADSYN1, HADHB, MAPK8, TRAK1, PRKCSH, EIF2AK2, MTHFD1, FPGS, HSPA1B, CCT6A, PRDX2, ACOT7, NIPSNAP1, RRM1, HNRNPA3, JUP, ME2, CANX, HNRNPK, MASTL, EIF3C, NAMPT, MAP4K5, STK3, SNRPN, G3BP1, FLNB, ACBD3, GFPT1, ESPL1, BCKDK, TLN1, OBSCN, PSMC1, ACAT1, POLD1, HMGB1, PSMA1, HSP90B1, LUC7L, RPS11, RUVBL2, CHORDC1, DDX18, PSMD11, NASP, SFPQ, MACROH2A1, CALR, MATR3, SERPINH1, PSMC4, CCT8, PPCS, ALDH3A2, SRRT, STK38L, CFL1, HSPA5, PRDX1, PKN2, TOR1B, ASCC3, PRKAA2, CBR3, RPS7, ILF2, VIM, SLK, H2BC12L, MCM5, TPP2, YWHAG, RPS27A, KRT16, CHEK1, TNIK, SYNCRIP, H2BC26, H2AJ, XPO1, RTN4, MAT2A, CACYBP, HPRT1, HADHA, TPT1, SNTB2, LARS1, RUVBL1, QPRT, RCN1, RPLP2, IARS1, RBM39, SERBP1, HMGN5, IMPDH1, CTBP2, DCP2, ITPK1, CAP1, TEX14, NANS, SETBP1, HNRNPU, PCNA, HNRNPR, RARS1, SSBP1, HK1, LMNB1, PYGB, DHX15, PFN1, ESYT2, ATP2A2, RPL7, PPIF, GLS, MCM7, LMO7, CDK2, EIF3I, FBL, PRDX3, CBR1, GDI2, PGAM1, AHCY, MDH2, ACLY, AIMP1, PDCD6IP, TUBB, SNRNP70, CPNE3, NIPSNAP3A, NIPSNAP2, HSPA6, CSNK2A2, H2BC3, JAK1, MAP2K3, ZNF326, LIMA1, RPS2, CBS, SDK2, FKBP4, PMPCA, RPL18A, ALYREF, PRMT1, PPP2R2D, PTK2, ATP5F1B, RPN1, CAMK2D, ARAP2, RPL4, TUFM, YTHDC2, MTREX, ACTA1, DIAPH3, EIF3A, YWHAB, CCDC144A, ACTN1, H3C14, IRAK1, PAK2, U2SURP, MTA2, KRT7, RCC2, OSGEP, AK1, ALDH1B1, RPL10A, GSTP1, RPS6KB2, IKBKB, PHF6, TTLL12, H2AC12, NAP1L1, PRPS2, TEX10, RDX, NLN, FAM50A, YBX2, GPI, GART, IGF2BP2, PSMC2, ILK, CLINT1, ACOT9, HSP90AB1, STK39, XRCC6, HSPA9, LONP1, WDFY3, GOT2, ST13, APRT, RPS5, PRPF6, PFAS, ARHGAP44, PITRM1, NEK7, DST, EIF4A3, LARP1, MAP1A, HYOU1, SEC23IP, CORO1C, PRDX6, PPIB, RPL27A, SET, H2BC14, GLA, IPO7, RPL7A, DDX3Y, RANGAP1, RBM12, LRPPRC, TACC2, MAP2K6, NSUN2, RPL26, MARK2, KHDRBS1, ACACA, HSPA4, DSC1, PA2G4, H1-4, PKM, H2AC20, NPM1, ACTR3, CSK, ACTC1, XRCC3, KRT14, KRT17, GSS, GSPT2, MCM3, ANP32A, HNRNPAB, PTER, SAMHD1, NAA10, FDPS, VAPA, EIF4A1, SF3B1, AHCYL1, ACOX1, ANP32B, UTP4, PEBP1, PCCA, MGA, C11orf16, RPL6, GSR, BCLAF1, PSMC5, SEPTIN3, EIF3D, RPL15, H3-3B, IRAK4, C1QBP, PSMC3

Column: NIHMS539026-supplement-7.xlsx-Enriched_run3-symbol
Caption: (heavy/light) quantified for all proteins. Quantified ratios from these SILAC-ABPP experiments are reported in **Supplementary Table 6**
Genes (777): MCM7, ARHGDIA, CLINT1, EEF1G, RPS7, BZW1, HSP90AB1, IMPDH2, NONO, PAN3, YWHAQ, UQCRC2, ASNS, KRT1, H2BC12, CHEK2, IDH3A, CRACD, FLG2, HNRNPK, H2AC20, RPS17, RACK1, RBBP4, CARS2, IMPDH1, PPP2R5C, GSTP1, PTGES3, KRT2, IPO4, HMGB1, LMNB1, DSC1, RHOC, GDI2, NUP214, THRAP3, ANP32A, GCN1, IRAK4, CHERP, CAP1, MTREX, TNPO1, HSPA1L, EPB41L2, CTBP1, XRCC6, RSL1D1, TUFM, DLD, TCOF1, CCT3, TLK2, RPLP0, PRRC2B, HNRNPA2B1, SPTBN1, HNRNPC, RARS1, STK4, PRPS2, OSGEP, CAMK2G, SNRPD1, JAK1, H2AX, ILF3, ADSL, H2BC12L, ZC3HC1, PRPSAP2, ENO3, CALR, TOR1A, ANK3, G6PD, CAPZB, RPS10, NUDC, SMAD5, DPY30, BCCIP, RANBP2, ALDH2, HNRNPF, FLNA, SLC25A6, RPS4X, CAD, H2BC11, ATP6V1G2, RPS6KB1, ACTB, ALDOA, SLC25A5, KRT17, TNPO3, CPNE3, SRRM1, HSP90B1, KRT3, WASHC4, RPS13, EEFSEC, PRMT5, H2AC12, GET3, SERPINH1, MSN, AK2, PHGDH, RPL10L, HSPA4, TXNRD1, RFC2, XPO5, GART, DHX9, PDXK, KRT78, HNRNPD, SF3B1, PIK3C3, NACA, H2AZ2, IGF2BP1, DCTN1, KRT6B, CHORDC1, KRT36, MMS19, PFKM, AARS1, CACYBP, LRPPRC, MCM5, GTF3C4, RPS19, RPL19, ARCN1, EEF1E1, ACADM, ECPAS, H2AC1, BCS1L, CAMK2B, PPP2R1A, H2BC13, ALDH5A1, CCT6A, SETDB1, SRRM2, SART3, RPL18, DSP, HNRNPA3, KPNA1, H1-4, PTBP1, COPG1, RPS6KB2, ANXA2, H2BC21, VCL, RPL6, MAP4K5, RPL23A, HNRNPDL, STIP1, EIF4A3, LARS1, COASY, ARAF, PPIB, GSPT2, CCT5, MAPK14, CSDE1, HSPA4L, NAP1L1, RPS9, VIM, H1-3, DNM1L, PRKAR2A, HDAC2, BRAF, RCC2, BCLAF1, DRG2, ULK3, PPP2R5D, DHX38, UPF1, HNRNPAB, PEBP1, CBS, RYR3, MCM3, RAD50, MYH9, EIF3D, HADH, PSMC3, EIF3H, GDI1, VDAC1, JUP, PDIA4, NOP58, PIP4K2A, RPL15, HSPD1, TUBA1C, TRAP1, EEF2K, SF3B2, AIMP1, TTLL12, CLTC, RPL7L1, PTER, EIF3F, PSMB5, RANBP1, ECHS1, PNPT1, HNRNPM, LONP1, PRKAA2, HSPA9, YWHAH, DDB1, H2BC17, CCT4, MYH4, KPNA4, PA2G4, DERA, CTPS1, ACTR10, RPS5, PSMD1, EIF3I, TSNAX, YBX3, PPP1CA, DHX15, FERMT2, KRT9, HADHA, NARS1, HLCS, POLR2A, CSNK1A1, GSTCD, EEF1A2, RFK, PIP4K2C, MAP2K1, BLMH, RPL18A, FDPS, GTPBP4, NUP50, KARS1, DDX23, IDI1, NIPSNAP1, TUBB2B, PPIA, STRADA, CS, NEK7, CLGN, IP6K1, PFAS, CDK7, NANS, MTA2, SERBP1, CTNNB1, RPL4, PCNA, PGRMC1, ALDH16A1, RPL8, PSME4, TBCD, PI4KA, MAP2K2, PI4KB, PSMD7, EIF5, EIF4A1, PRPF8, RPS11, DHX40, PKN2, NUDT2, DDX46, PABPC4, DCAKD, MTHFD1, RPS6KA3, EIF3A, DNAJA1, PDCD6IP, HNRNPH2, AK1, EIF5A, ITPK1, H2AC18, RPS23, MASTL, NOP56, NUCLEOLIN, NPM1, KHSRP, HNRNPR, SRSF3, IPO7, RNPEP, PC, BSCL2, GSR, FUS, ILKAP, MDH2, HARS1, DDX18, TUBB2A, ADCY3, RPL12, CARM1, SMDT1, PCCA, CAND1, PFKP, ILK, DSG1, RPSA, OAT, RPS20, PRPS1, STK39, PARK7, CANX, YWHAB, GALM, SCFD1, USP7, CLPX, DYNC1H1, PSMC6, DOCK1, GSS, IKBKB, EIF3CL, CMPK1, ABCF1, EPRS1, CSK, FSCN1, PSMB4, CNP, DDX3Y, TPP2, SLC25A4, GLO1, PMVK, ACTN4, RGPD4, PRDX6, GOT2, SEMA3A, EIF3B, ALDH3A2, PRIM2, IRAK1, SEC23IP, GLA, OXSR1, MRPL12, SYNCRIP, MCM6, EEF1A1, APRT, ILF2, TLE3, PPP2R2D, UCHL1, CDK5, PRPF19, PSMD12, DEK, PFKL, KRT14, LY6G5B, B3GLCT, MYBBP1A, HNRNPU, PLPBP, NAA16, ELAC2, XPO1, ADGRV1, SF3B3, RPS15, MYO1D, RPS18, TOR3A, SACM1L, PRSS12, GLS, EXOSC10, USO1, RPLP2, NAA15, GATB, PYGB, NCBP1, RPS27A, HSPA5, DDX1, RPL7A, STK3, ACACB, CLPB, EIF3G, CHEK1, AHCY, NIPSNAP3A, ASH1L, GANAB, NUDT8, NSUN2, CFL1, EIF4G1, HNRNPA1, VCP, PRPS1L1, COPA, RPS3, MAPK1, NUMA1, KHDRBS1, NEXN, ISOC1, CBX1, SSB, ACBD3, CARS1, RPN1, MAP3K20, CBX3, OLA1, ACO1, STK24, CYFIP1, H2BC3, C1QBP, SRSF10, RPL27A, EIF3L, RPL26, EIF3C, KRT15, FBL, TKT, KRT13, HSPA8, ACACA, FLNB, MAT2A, ANXA3, RPS8, RTN4, SET, ALDH1B1, AGL, TARS1, CPSF6, SFPQ, UBA1, FER, LDHB, ATG7, U2AF2, H2AC7, ACOX1, TUBA1B, PLK1, SHMT2, EIF2AK2, ALYREF, NAMPT, GBF1, WARS1, MAPK9, ATP5F1B, DUS1L, KPNB1, PPP1CB, EEF2, CRKL, ISOC2, IARS1, CEP152, UBA6, FKBP4, NSF, PSMA1, TOR1B, SAMHD1, ARF1, KRT16, ACSL3, CA2, BSG, EIF2S2, CRAT, RPL10, VARS1, WDR1, KIF5B, PRDX2, MRPS35, PUS1, MYH10, RNH1, PLS3, PPIF, CCAR1, TUBA8, H2BC14, ASS1, SUPT5H, STK38L, XPOT, SERPINB12, SMC4, PAICS, PRDX4, KRT6C, HDDC3, YBX1, HSP90AA1, RPS6KA5, ARF3, DKC1, TUBA1A, ACTR3, RPL32, NCAPD2, LUC7L, ATP5F1A, GMPS, TAF5, XRCC3, RPL14, POLR2B, HNRNPH1, H1-2, ATIC, MAPK8, NAP1L4, TUBB4B, HRNR, RBMX, ACAT1, H2AJ, MSH6, NEK9, GSTM3, POLD1, RAPGEF6, SLK, MAP2K6, NUDT5, CUL4B, TXN, RBM14, PUF60, ACO2, PARP1, TAMM41, IARS2, NELFA, H2BC15, ANXA5, RPS6KA1, PDIA6, HSPA1B, CAMK2D, CSE1L, PSMC1, DHX30, CSNK2A1, YWHAZ, NASP, TPR, ACLY, H2BC9, RPS3A, PABPC1, ANXA6, EZR, CASP6, DAZAP1, SSBP1, CELF1, ATP6V1B2, XRCC5, PPP1CC, PGD, MTHFD1L, H2AZ1, NUP160, ACTC1, CCT8, H2BC5, FASN, HDAC1, TUBB, H2AC13, SYK, P4HB, PDK3, CDK2, HSPA14, PSME3, PRDX3, STK38, CAMSAP1, ELAVL1, RRM1, HDGF, TLK1, U2SURP, DDX21, PPIL4, GUCY2C, ATP1A1, PUS7, ACTR2, AKR1B1, PSMC4, ACTN1, THG1L, H4C3, TUBB6, CCT2, TIMM44, ACTA1, ADK, TIA1, FANCI, RHOA, PRKDC, GOT1, DCTPP1, COPS2, NOLC1, RPL5, KRT73, TPI1, PAPSS1, LTA4H, MCCC1, KPNA2, OGFOD1, SF3A1, USP9X, SREK1, PTK2, RPL10A, LUC7L2, KRT5, H2BC18, KPRP, YWHAG, CCDC47, CKB, PSMC5, PSMC2, ABCE1, MAP3K4, HDDC2, BROX, TTL, PDIA3, SRSF7, KRT80, PGAM1, CCT7, DDX17, PRMT1, ARF4, RO60, PTCD3, TRMT11, EDARADD, H2BC26, IPO9, RPA3, MAP3K2, MAP2K4, ACAT2, RBBP7, NAT10, STK10, PCMT1, PLXNB2, RAN, COPB1, ST13, CDK4, ATP2A2, NUP93, SND1, SRRT, STK25, GAPDH, OSBPL11, MATR3, NADK2, TRIM28, THTPA, SYN2, LDHA, ALDH18A1, HPRT1, EPB41L3, KCNQ1, FPGS, PRKAA1, RUVBL2, ENO1, PRDX1, FAM50A, ME2, ALDH1A2, MAPK3, PPP6R3, GLUD1, CHUK, PSMD6, SNRNP200, MAP2K3, UGGT1, PGK1, RFC4, HNRNPL, NUP155, RPS2, GPI, HSPH1, PRPF6, TCP1, GSPT1, KRT6A, PCBP2, ZC3H15, PPA1, RPL3, IDH2, PSMD2, NUDT1, PRKCSH, PKM, YARS1, KRT10, HSPA6, NME1
